Paper: PMC3571923
Source: Rummagene, which extracts columns of genes from supplementary tables. Genes are given as human symbols even where the study used another organism, and not in the table's order.

Column: 1471-2105-14-35.nxml--Gene
Caption: Table 6 presents all the probe inhibitors, inducers, and substrates of CYP enzymes. Table **7**  In vivo probe inhibitors/inducers/substrates of selected transportersP-gpBCRPOATP1B1OATP1B3OCT2OAT1OAT3
Genes (7): SLC22A2, SLC22A6, SLCO1B3, ABCB1, SLC22A8, ABCG2, SLCO1B1

Column: 1471-2105-14-35.nxml--CYP_enzymes
Genes (7): CYP2D6, CYP2C19, CYP1A2, CYP2C9, CYP2C8, CYP2B6, CYP3A4
